Source: Rummagene, which extracts columns of genes from supplementary tables. Genes are given as human symbols even where the study used another organism, and not in the table's order.

Genes (48): ADIPOQ B2M CARTPT CBLN4 CDH6 CLCA1 CRIP2 CST3 DPP4 EFEMP1 FGFBP3 GALP HERC5 HPSE HTATIP2 IGFALS IQCF1 ITIH2 KAT2B KNG1 LGR5 LILRA3 MAP2K4 NMS NOTUM NPPB PDE4A PPP1R1A PRKN PRSS35 RFNG RNASE1 RSPO4 S100A3 SAMHD1 SCN4B SERPINA4 SERPINA7 SERPINC1 SLC26A7 SLC4A8 SMIM13 SORCS2 SPATA31D4 ST3GAL5 TCEAL8 TNFRSF19 WNT3A
Column: main.nxml--Unnamed_5
Caption: were selected to be significantly associated with the outcome event in REVE-1 (listed in **Table 2**)  List of plasma proteins selected to be associated with occurrence of heart failure in REVE-1 cohortC11ORF94PDE4ASAMHD1RFNGLGR5CARTPTWNT3ASERPINA7ITIH2FGFBP3KAT2BHPSECLCA1CBLN4B2MRSPO4CRIP2S100A3HTATIP2SORCS2SCN4BNOTUMSERPINA4CST3LILRA3ST3GAL5IQCF1SMIM13SERPINC1SLC26A7SPATA31D4NPPBEFEMP1NMSIGFALSTNFRSF19PARK2PPP1R1ACDH6MAP2K4SLC4A8KNG1PRSS35DPP4TCEAL8ADIPOQHERC5RNASE1GALPJTP1

Genes (188): ABL2 ACBD6 ACRV1 ADAM10 ADAM15 ADAM17 ADM AKT2 ALPG ANGPTL1 ANXA7 APBB1 APBB2 APBB3 APOL1 ARHGAP1 AXIN2 BCAR3 BDNF BIRC7 BRD2 C3 CCL23 CD14 CD3E CD5 CD74 CD79A CDH11 CDH15 CERT1 CLEC11A CLMP COL1A1 COL6A3 COL9A1 CRH CRIM1 CSF2RB CSNK1G2 CSNK2A1 CTNNB1 CXCL9 DLK1 DMKN DNAJC4 DNER DOK2 EDA EFNB2 EFNB3 ELAPOR1 ENTPD1 F9 FAM171B FAM234B FAM3B FAS FBXL4 FCN2 FCRL4 FGFR3 FLRT3 FLT1 GABBR2 GDF10 GHRH GHRL GIP GOLM1 GOLM2 GPNMB GRAMD1C GRAP2 GRP GSN HAVCR2 HDGF HP HS3ST4 HSD17B7 HTATIP2 ICAM5 IFI16 IFNGR2 IGDCC3 IGF1 IL10RA IL15RA INHBA INHBB INHBC ITM2C JAG1 KCNE5 KEAP1 KIR3DL3 KLK5 KLRG2 LAP3 LCK LEFTY2 LILRA5 LILRB3 LMAN2 LRP1 LRP11 LRRC4B LRRTM4 MAPKAPK5 MASP1 MDH2 MMP16 MSR1 MUC1 MYORG MYZAP NEGR1 NETO1 NLGN2 NLGN3 NOTCH2 NRG1 NTM OLFM3 OSM PARP1 PCDH10 PDE5A PDGFD PEAR1 PGRMC2 PIANP PILRA PKD2 PRC1 PRPF6 PRRG1 PSMA1 PTH PTK2B RIPK2 RNF148 RNF215 RPN1 RPS27A RPS6KB1 RSPO1 RSPO2 RSPO3 SCARF2 SEMA6C SERPINA3 SHC1 SIGLEC12 SNX1 SSB STK17B STUB1 SVEP1 SYK SYTL4 TACSTD2 TAGLN2 TCN2 TFF3 TFRC THBS2 THPO THSD7A TIGIT TLR1 TMEM132C TMEM9 TNFRSF10B TNFRSF18 TNFRSF1B TNFSF14 TOR1AIP1 TP53 TREML1 TTC17 UBXN4 UNC5B VEGFD VEPH1 ZAP70 ZNRF3
Column: mmc2.xlsx-Sheet_1-Unnamed_4
Caption: italics were quantified by several SOMAmers and the mean value was used. See also **Tables S1**  Table S1. List of the proteins quantified by several SOMAmers, related to Table 2

Paper: PMC10006628
